Gene lists read by software from the paper's tables and supplementary files (Rummagene). Names were converted to human gene symbols, whatever the organism studied; row order is not kept.

Genes (33): ABCA1, ABCA10, ABCA12, ABCA13, ABCA2, ABCA3, ABCA7, ABCA8, ABCA9, ABCB1, ABCB11, ABCB4, ABCC1, ABCC10, ABCC2, ABCC3, ABCC4, ABCC5, ABCC6, ABCC9, ABCD1, ABCD2, ABCD3, ABCD4, ABCE1, ABCF1, ABCF2, ABCF3, ABCG1, ABCG2, ABCG8, TAP1, TAP2
Column: CAM4-8-606.nxml--Genes
Caption: data normalized by set of reference genes, divided 60 patients into four main clusters (R**1**)  Comparison between the most important ABC gene profiles recognized by this studyPrimary tumorsClustering based on normalization to REF genesR1Worst TTPABCA1ABCA2ABCA3ABCA7ABCA8ABCA9ABCA10ABCA12ABCA13ABCB1ABCB2ABCB3ABCB4ABCB11ABCC1ABCC2ABCC3ABCC4ABCC5ABCC6ABCC9ABCC10ABCD1ABCD2ABCD3ABCD4ABCE1ABCF1ABCF2ABCF3ABCG1ABCG2ABCG8

Paper: PMC6382717
